Paper: PMC5688151
Gene lists read by software from the paper's tables and supplementary files (Rummagene). Names were converted to human gene symbols, whatever the organism studied; row order is not kept.

Column: 41598_2017_15529_MOESM1_ESM.docx-1-Peptide_Protein_Target
Caption: subunit of thyrotropin (Tshb), growth hormone (Gh), paired box 8 (Pax8), thyroid transcription factor **1**  Supplementary Material
Genes (11): TG, SLC16A2, SLC5A5, TSHB, TSHR, CGA, GAPDH, TPO, DNMT1, PAX8, NKX2-1
